Paper: PMC11808512
Gene lists read by software from the paper's tables and supplementary files (Rummagene). Names were converted to human gene symbols, whatever the organism studied; row order is not kept.

Column: mmc1.xlsx-Sheet1-miRDB_1
Genes (44): AFG1L, AP3S1, ARIH1, ASB8, BEAN1, BTN2A2, CASTOR2, CHAD, CMTR1, COPZ1, ENTPD5, FBN1, GPC6, GUCY2C, INTS14, KCNB1, LRRC20, MB21D2, MTMR4, NFYA, NGDN, PGM3, PI4KB, PLA2G5, PSIP1, PUS10, RAB9B, RHOG, RIDA, RNF4, ROCK2, RPS3A, SERAC1, STK17B, TAFA5, TCTA, TKT, TMEM201, TMEM267, TMEM50B, TOX3, UGT2B7, ZNF592, ZNF860

Column: mmc1.xlsx-Sheet1-DIANA_TOOLS_1
Genes (40): ADK, AK9, AKIRIN1, ALG14, AMER1, ANKRD36C, ATP8B4, CCAR1, CCDC91, CIMAP2, COL5A2, CTBP1, DNAH14, EFCAB14, GARIN1A, GRIN2B, HSD17B11, IRAK3, LAT, MTMR4, NIPSNAP3B, NLK, PCDHB5, PI4KB, PNMA2, PTPN22, RELCH, RHOC, RHOG, RIDA, SLC35E2B, SMARCC2, SNX1, STRAP, TEC, TKT, TMEM50B, USP7, ZNF595, ZNF773

Column: mmc1.xlsx-Sheet1-miRWALK_1
Genes (43): ACRV1, ALMS1, ANGPTL5, ASIC4, CEP63, CEP85L, CPNE9, DAZAP2, FAM110A, FOXL2NB, GAGE1, GATD3, GNAS, KMT2A, LSM12, MCHR2, MINDY2, MTHFSD, NKAIN2, NSD2, OPALIN, P2RX7, PAQR3, PCM1, POGZ, PPP1R12B, PRKAR1A, PTPN9, RBM23, RIPPLY3, RSPO4, SCN3B, SKP1, SRSF10, ST3GAL5, STK26, SYBU, TECPR2, TMEM182, TMIGD3, TRAPPC2, TRARG1, ZBTB8A

Column: mmc1.xlsx-Sheet1-Target_Scan_1
Genes (43): ACTL8, ADK, AFM, AKR1D1, ALG14, ARL14, CLPSL2, COQ9, CRCT1, FAM163B, H4C3, HDDC2, HLA-DQB1, IZUMO3, KCNB1, LY6H, MLANA, NGDN, NIPSNAP3B, PGBD3, PGM3, PLA2G5, PNPLA2, PRX, REL, RIDA, RSAD2, S100A7A, SLITRK2, SOFU1, SPRR2G, STRA6, SVBP, TCTA, TMEM154, TMEM267, TMEM91, TOMM6, TPD52L3, TPSAB1, TPSB2, TSLP, ZNF460
